Paper: PMC12728043
Source: Rummagene, which extracts columns of genes from supplementary tables. Genes are given as human symbols even where the study used another organism, and not in the table's order.

Column: fnmol-18-1716626.nxml-Table_3-Gene
Genes (22): C4orf46 CISD1 DDX28 DMAC1 DSPP FIGLA FOXD4L3 GGCT GOLGA6A MAD2L1 MPC2 MRPL15 NDUFAB1 NDUFB6 NUDCD2 OXR1 PHF5A PIGA PUS3 TNNT3 TRIQK TSLP

Column: Data_Sheet_1.XLSX-CTL_vs_Aβ-Gene
Genes (2141): AAGAB AARS2 AASDHPPT ABCA7 ABCB8 ABCC10 ABCC3 ABCC6 ABCC8 ABCF1 ABHD5 ABRAXAS1 ACAA2 ACACB ACADVL ACAP3 ACAT1 ACCS ACIN1 ACOT11 ACOT7 ACP1 ACRBP ACSF3 ACTA1 ACTA2 ACTB ACTG1 ACTN2 ACTR10 ACTR2 ADAM11 ADAM8 ADAMTS10 ADAMTS13 ADAMTS7 ADGRB1 ADH5 ADIPOR1 ADPRHL1 AEBP1 AFDN AGAP4 AGAP9 AGER AGRN AHCY AHSA1 AIP AKAP8 AKAP8L AKR1A1 AKR1B1 AKR1C3 AKR7A3 ALDH1B1 ALDH6A1 ALDH9A1 ALDOC ALG5 ALK ALKBH7 ALLC ALMS1 ALPK3 AMD1 AMDHD2 AMER1 AMH ANAPC11 ANAPC13 ANAPC16 ANK1 ANKMY1 ANKRD11 ANKRD13B ANKRD36 ANKRD36B ANKRD36C ANKRD52 ANKS1B ANKS3 ANKZF1 ANXA2 ANXA5 ANXA7 AP1G2 AP1S2 AP2B1 AP2M1 AP2S1 AP3B2 AP3M1 AP3S1 AP5M1 AP5Z1 APEX1 APH1A APOBEC3F APPBP2 APRT ARAP3 ARF1 ARF4 ARF5 ARF6 ARGLU1 ARHGAP26 ARHGAP27 ARHGAP33 ARHGAP39 ARHGAP4 ARHGEF1 ARID3A ARID3B ARL2BP ARL6IP5 ARMC1 ARPC3 ARPC5 ARPP19 ARV1 ASAP3 ASF1A ASIC3 ASS1 ATAD3A ATAD3B ATAD3C ATG16L2 ATG2A ATMIN ATOX1 ATP2A1 ATP5F1A ATP5F1B ATP5F1C ATP5F1D ATP5F1E ATP5MC1 ATP5MC2 ATP5MC3 ATP5ME ATP5MF ATP5MG ATP5MJ ATP5MK ATP5PB ATP5PD ATP5PF ATP5PO ATP6V0B ATP6V0E1 ATP6V1A ATP6V1E1 ATP6V1F ATP6V1G1 ATP8B3 ATP9B ATXN2 ATXN7 ATXN7L1 ATXN7L3B AURKAIP1 AUTS2 AZI2 AZIN1 B2M B4GALNT4 BAHCC1 BAIAP2L2 BANF1 BAZ2A BBIP1 BBS10 BBS12 BCAS2 BCL10 BDP1 BEGAIN BEX1 BICD1 BICRA BIRC2 BLMH BLOC1S2 BLOC1S6 BMP1 BMP2K BNIP3L BPGM BPTF BRF1 BRICD5 BRK1 BRPF3 BSN BTBD1 BTF3 BTG1 BTG3 BZW1 C11orf96 C12orf57 C14orf119 C19orf44 C1D C1QBP C1orf122 C1orf159 C1orf35 C21orf58 C4orf46 C4orf50 C6orf62 CAB39 CABIN1 CACNA1B CACNA1C CACNA1D CACNG8 CACTIN CACYBP CAD CALCOCO1 CALD1 CALM1 CALM2 CAP1 CAPN10 CAPN15 CAPNS1 CAPZA1 CAPZA2 CARMIL2 CARMIL3 CASP3 CATSPERG CBARP CBX1 CC2D1A CC2D1B CCAR1 CCDC121 CCDC136 CCDC142 CCDC146 CCDC150 CCDC154 CCDC157 CCDC159 CCDC167 CCDC183 CCDC191 CCDC40 CCDC51 CCDC57 CCDC61 CCDC78 CCDC8 CCDC88B CCDC88C CCDC9 CCDC90B CCHCR1 CCNB1IP1 CCNC CCNDBP1 CCNG1 CCNI CCNJL CCNL2 CCNQ CCNY CCS CCT2 CCT3 CCT4 CCT5 CCT6A CCT7 CCT8 CD24 CDC123 CDH23 CDH24 CDHR3 CDK1 CDK10 CDK11B CDK12 CDK18 CDK4 CDK5 CDK5RAP2 CDKN2C CEL CELF3 CELF5 CELSR1 CELSR2 CELSR3 CENATAC CENPT CEP128 CEP131 CEP164 CEP170B CEP20 CEP250 CEP295NL CEP72 CES4A CETN2 CETN3 CFAP20 CFAP44 CFAP68 CFAP97 CFL1 CFL2 CGN CHAF1A CHCHD1 CHCHD2 CHD2 CHD3 CHD5 CHD6 CHMP2A CHMP2B CHMP5 CHP1 CHTF18 CIAO2A CIAO2B CIC CISD1 CISD2 CIT CKS1B CLASRP CLCN2 CLCN6 CLEC4F CLIC1 CLK2 CLNS1A CLSPN CMBL CMTR1 CMTR2 CNBP CNIH1 CNN3 CNOT3 CNOT7 CNOT8 CNRIP1 CNTLN CNTRL CNTROB COL11A2 COL16A1 COL27A1 COL28A1 COL6A1 COL6A6 COL7A1 COMMD6 COPB1 COPS2 COPS3 COPS4 COPZ1 COQ10B COX15 COX4I1 COX5A COX5B COX6A1 COX6B1 COX6C COX7A2 COX7A2L COX7B COX7C COX8A COXFA4 CPSF1 CRADD CRAMP1 CREB5 CREBZF CROCC CRTAP CRTC1 CRYM CRYZ CS CSAD CSAG3 CSDE1 CSNK1A1 CSRP1 CSRP2 CSTB CTDNEP1 CTIF CTNNB1 CUL3 CUL9 CUTA CWC15 CXCR4 CYCS CYP2D6 CYP2D7 CYRIB CYTH2 D2HGDH DAP DARS1 DAZAP2 DBF4B DBI DCAF12 DCAF13 DCPH1 DCST2 DCT DCTN1 DCTN3 DCTN6 DCXR DDAH1 DDRGK1 DDX1 DDX11 DDX20 DDX28 DDX46 DDX51 DDX6 DENND4B DENND6B DEPDC5 DGCR8 DGKQ DGUOK DHRS7 DHX34 DHX37 DHX38 DHX40 DIP2A DIS3L2 DISP3 DLG5 DLL3 DMAC1 DMPK DMTF1 DNAAF2 DNAH1 DNAH10 DNAH17 DNAH2 DNAI1 DNAJA2 DNAJB1 DNAJC15 DNAJC17 DNAJC19 DNAL1 DNASE1 DNASE1L2 DNHD1 DNM1 DNMT1 DNMT3A DNMT3B DNTTIP2 DOC2A DOCK5 DOCK6 DOK1 DOT1L DPF3 DPM1 DPY30 DR1 DRC4 DRD4 DRICH1 DSCAML1 DSPP DSTN DUSP16 DYNC2I1 DYNLL1 DYNLT1 DZIP1L E2F6 EAPP EBF4 EBPL ECH1 ECI1 EEF1A1 EEF1B2 EEF2 EGR1 EHBP1L1 EHMT1 EI24 EIF1 EIF1B EIF2AK1 EIF2S1 EIF3C EIF3D EIF3E EIF3F EIF3H EIF3I EIF3L EIF3M EIF4A2 EIF4A3 EIF4B EIF4E EIF4G2 EIF5A EIF5B ELOB ELOC ELOF1 EMC4 EME2 ENAH ENGASE ENO1 EP400 EPCAM EPS8L2 ERC1 ERC2 ERGIC3 ERH ERICH1 ERLEC1 ESD ESPL1 ETF1 ETHE1 EVC EVL EXOC5 FAM120B FAM133B FAM162A FAM168B FAM193A FAM193B FAM229B FAM50A FANCA FANCF FAU FBF1 FBL FBRSL1 FBXL19 FBXL3 FBXL5 FBXL7 FBXO3 FBXO44 FBXO5 FBXO7 FCGBP FCHO1 FCHSD1 FEM1B FH FHAD1 FHIP2B FIGLA FIGNL2 FKBP11 FKBP1A FKBP3 FKBPL FLACC1 FLCN FLII FMN1 FNBP4 FOS FOSB FOXD4L3 FOXD4L4 FOXD4L5 FOXN2 FOXN4 FPGT FTCD FTH1 FTL FUNDC2 FYCO1 FYTTD1 GABARAP GABARAPL2 GABBR1 GABPB2 GADD45GIP1 GAK GAL GAL3ST2 GAPDH GARIN1A GARS1 GCH1 GCLM GCNA GDE1 GDI2 GDPD3 GET3 GGA1 GGA3 GGCT GGT7 GHITM GIGYF1 GIGYF2 GINM1 GIPR GLIPR2 GLO1 GLRX GLUD1 GMFB GMIP GMPR2 GNAI3 GNB2 GNB3 GNB4 GNE GNG11 GNMT GNPDA1 GOLGA3 GOLGA6A GOLGA6B GOLGA6L10 GOLGA6L4 GOLGA6L9 GOLGA7 GOLGA8A GOLGA8B GOLGA8H GOLGA8M GOLGA8N GOLGA8O GOLGA8Q GOLGA8R GOLGA8T GOLPH3 GON4L GPATCH4 GPN3 GPR173 GPR35 GPR85 GPRASP1 GPSM1 GPT GPX1 GPX3 GPX4 GRB2 GREB1 GRID2IP GRIN1 GRIPAP1 GSDMB GSE1 GSK3A GSTM2 GSTM3 GSTO1 GSTP1 GTF2A2 GTF2B GTF2H5 GTF3A GTF3C6 GYG1 H1-10 H1-2 H1-5 H2AC13 H2AC25 H2AC4 H2AC6 H2AZ1 H2AZ2 H2BC12 H2BC17 H2BC4 H2BC6 H2BC9 H3-3A H3-3B H3C11 H3C2 H3C6 H3C7 H4C11 H4C2 H4C3 H4C5 H4C8 HADHA HADHB HAT1 HAUS2 HAUS5 HAX1 HBP1 HDAC2 HDAC4 HDAC7 HDDC2 HDGFL2 HEBP1 HECTD4 HEXD HGFAC HGH1 HGS HIBADH HIC2 HID1 HIF1A HIKESHI HINT1 HIP1R HMGCS1 HMGN5 HNRNPA2B1 HNRNPAB HNRNPC HNRNPF HNRNPK HOOK2 HOXD4 HOXD8 HPF1 HPRT1 HPX HSBP1 HSD17B10 HSD17B14 HSF4 HSP90AA1 HSPA8 HSPB1 HSPD1 HTR2B HUS1B HYAL2 IARS2 IDUA IER2 IFFO1 IFI27L2 IFIT5 IFITM2 IFITM3 IFNGR2 IFT122 IFT140 IFT172 IFT22 IFT25 IFT54 IGFBPL1 IGHMBP2 IGSF9B IKBKB IL18BP ILF2 ILF3 INCENP INF2 ING2 ING5 INSRR INTS1 INTS11 INTS3 INVS IPO5 IQCE IQCN IQGAP3 IQSEC3 ISCA1 ISOC1 ISOC2 ITGA2B ITPR3 ITSN1 ITSN2 JAG2 JAGN1 JAKMIP3 JOSD1 JPT1 KALRN KANTR KARS1 KAT2A KATNIP KBTBD4 KBTBD6 KCNT1 KCTD19 KDELR2 KDM4B KDM6B KEL KGD4 KIAA1191 KIAA1614 KIF18B KIF26A KIF5A KIF7 KIFC2 KLHDC2 KLHDC3 KLHDC4 KLHL11 KLHL13 KLHL23 KLHL24 KLHL3 KLHL5 KLHL7 KLHL9 KMT2B KMT2D KMT5A KNDC1 KRABD3 KRI1 KRT10 KRTAP5-9 KRTCAP3 KSR1 KYAT3 LAG3 LAGE3 LAMA5 LAMTOR2 LAMTOR5 LANCL1 LARP6 LAS1L LBH LCMT2 LDHA LDHB LDLR LENG8 LGALS1 LGALS3 LGALSL LIG1 LIMS1 LIN7C LITAF LIX1L LMBRD1 LMNA LMTK1 LMTK3 LOC128125816 LRCH4 LRIF1 LRP2BP LRPPRC LRRC37A LRRC37A2 LRRC37A3 LRRC42 LRRC43 LRRC45 LRRC56 LRRC58 LRRC71 LRRIQ1 LRRK1 LRSAM1 LSM2 LSM3 LSM5 LSM7 LTA4H LTAP1 LTBP3 LTBP4 LUC7L LUC7L3 LYN LYPLA1 LYRM2 LZTS3 MAD2L1 MAGEA12 MAGEA3 MAGEA6 MAGED2 MAGI1 MAGI2 MAGOH MAGT1 MAIP1 MALSU1 MALT1 MAMDC4 MAN2A2 MAN2C1 MAP1LC3B MAP3K10 MAP3K12 MAP3K14 MAP3K6 MAP7 MAPK12 MAPK13 MAPK15 MAPK6 MAPK8IP3 MAPKBP1 MARCKSL1 MAST1 MAST2 MAT2B MATN3 MAZ MCF2L MCF2L2 MCFD2 MCM3AP MCTS1 MCUR1 MDH1 MDH2 ME2 MEA1 MEAF6 MECP2 MED12 MED15 MED25 MED27 MED29 MED30 METTL22 METTL5 METTL9 MGAT4A MGST3 MIB2 MICAL1 MICAL3 MICALL1 MICALL2 MIEN1 MIF MIGA2 MINK1 MKKS MLLT11 MMADHC MMD MNMIP1 MOAP1 MOB1A MOCS2 MORF4L1 MORN1 MORN2 MOV10 MPC2 MPHOSPH8 MPLKIP MRAP2 MRNIP MROH1 MRPL1 MRPL13 MRPL15 MRPL16 MRPL18 MRPL19 MRPL21 MRPL3 MRPL33 MRPL34 MRPL44 MRPL45 MRPL48 MRPL51 MRPL54 MRPL9 MRPS15 MRPS16 MRPS18B MRPS18C MRPS21 MRPS23 MRPS27 MRPS33 MRPS7 MRPS9 MST1 MT-ATP6 MT-ATP8 MT-CO1 MT-CO2 MT-CO3 MT-CYB MT-ND1 MT-ND2 MT-ND3 MT-ND4 MT-ND4L MT-ND5 MT-ND6 MTCH2 MTCL1 MTCL2 MTERF4 MTFMT MTHFR MTMR2 MTMR6 MTPN MTSS2 MTX2 MUC1 MUC20 MYBBP1A MYCBPAP MYDGF MYH3 MYH7B MYL12A MYL12B MYL5 MYL6 MYNN MYO15A MYO15B MYO18A MYO18B MYO19 MYO7A MYO9B MYT1 MYT1L MZT2B NAA40 NACA NADSYN1 NAE1 NALF1 NAMPT NANOGP8 NAP1L1 NAV2 NBEAL2 NBPF10 NBPF11 NBPF12 NBPF14 NBPF15 NBPF20 NBPF26 NBPF8 NBPF9 NCK1 NCKAP1 NCLN NCOA4 NCOR2 NDOR1 NDRG3 NDUFA1 NDUFA12 NDUFA2 NDUFA6 NDUFA8 NDUFAB1 NDUFAF4 NDUFB1 NDUFB11 NDUFB2 NDUFB3 NDUFB4 NDUFB5 NDUFB6 NDUFB8 NDUFB9 NDUFC1 NDUFC2 NDUFS3 NDUFS4 NDUFS5 NDUFS6 NEDD8 NEIL1 NENF NEURL1 NEURL4 NFASC NFATC2IP NFIL3 NFYB NHP2 NICOL1 NIF3L1 NIFK NINL NIPA2 NIPSNAP2 NIPSNAP3A NISCH NKTR NLGN2 NLRC5 NMB NMD3 NOA1 NOL11 NOL3 NOM1 NOP10 NOS1AP NPC2 NPHP4 NPIPA2 NPIPA5 NPIPB11 NPIPB12 NPIPB3 NPIPB4 NPIPB5 NPM2 NQO1 NRAS NRBP2 NREP NSA2 NSD2 NSMCE3 NT5C2 NTAN1 NTAQ1 NTPCR NTRK1 NUDCD2 NUMA1 NUP37 NUS1 NXT2 OARD1 OAT OAZ1 OAZ2 OBSCN OBSL1 OCIAD2 ODAD1 ODAD4 ODC1 ODF2 OLA1 ORC4 OSBPL5 OSBPL7 OSGIN2 OST4 OSTC OSTM1 OTUD6B OXR1 P3H3 PABPC1 PABPC1L PABPN1 PAFAH1B3 PAICS PAIP1 PAIP2 PALM3 PANX2 PAPSS1 PAQR6 PARD3B PARK7 PASK PATJ PAXIP1 PBK PCBD1 PCBP1 PCBP2 PCDHA10 PCDHA11 PCDHA12 PCDHA13 PCDHA5 PCDHA6 PCDHA7 PCDHA9 PCDHB11 PCDHB13 PCDHB15 PCDHB5 PCDHB8 PCDHGA10 PCDHGA11 PCDHGA12 PCDHGA2 PCDHGA3 PCDHGA5 PCDHGA6 PCDHGA8 PCDHGA9 PCDHGB1 PCDHGB3 PCDHGB6 PCDHGC5 PCGF3 PCLO PCNA PCNT PCSK4 PCSK7 PDCD10 PDCD2 PDE6D PDE9A PDHB PDIA2 PDK4 PDLIM7 PDPR PDZD7 PEA15 PEAR1 PEBP1 PEG10 PELI1 PELP1 PEPD PET100 PEX12 PEX19 PFAS PFDN4 PFN1 PFN2 PGAM1 PGGHG PGK1 PGS1 PHB1 PHB2 PHC1 PHF5A PHKG2 PHLDB1 PHRF1 PHYH PICK1 PIDD1 PIEZO1 PIGA PIP4P2 PIP5KL1 PITHD1 PITPNM2 PKD1 PKIA PLA2G6 PLCD4 PLCG1 PLD2 PLEC PLEKHD1 PLEKHG2 PLEKHG4 PLEKHG4B PLEKHG5 PLEKHH1 PLEKHM1 PLEKHO2 PLGRKT PLIN2 PLIN4 PLK2 PLN PLRG1 PLS3 PLXNA1 PLXNA3 PLXNB1 PLXNB2 PLXNB3 PMAIP1 PMFBP1 PMVK PNCK PNISR PNKP PNN PNPLA4 PNPLA6 PNPLA7 PNPLA8 PNRC1 POLB POLD1 POLDIP2 POLE POLR2B POLR2C POLR2G POLR2I POLR2J POLR2K POLR3E POLRMT POMP POP4 POP7 POPDC3 POTEE POTEG POTEH POU2F1 POU5F2 PPA1 PPA2 PPCS PPFIA1 PPFIA3 PPFIA4 PPIA PPIL2 PPIL3 PPIP5K1 PPP1CA PPP1CB PPP1CC PPP1R12B PPP1R12C PPP1R13L PPP1R14B PPP1R2 PPP2CB PPP2R1A PPP2R3C PPP4C PPP4R2 PPP6C PPP6R2 PPT1 PRAM1 PRCP PRDM10 PRDM15 PRDX1 PRDX2 PRDX3 PRDX5 PRDX6 PRELID1 PRELID3B PREPL PRKACA PRKAR2B PRKCG PRKRA PRKRIP1 PROCA1 PROM2 PROS1 PROSER3 PRPF19 PRPF3 PRPF38B PRPF40B PRPH PRR12 PRRC2C PRSS3 PRX PRXL2C PSD PSD2 PSMA3 PSMA4 PSMA5 PSMA6 PSMA7 PSMB1 PSMB2 PSMB3 PSMB4 PSMB5 PSMB6 PSMB7 PSMC2 PSMC3 PSMD10 PSMD13 PSMD14 PSMD4 PSMD5 PSMD6 PSMD7 PSMD8 PSME1 PSMG1 PSMG2 PSMG3 PSPC1 PTDSS1 PTDSS2 PTGES3 PTMS PTP4A2 PTPN23 PTPN6 PTPN9 PTPRS PTRHD1 PUS3 PYCR1 PYROXD2 QTGAL RAB11A RAB11FIP3 RAB18 RAB1A RAB1B RAB22A RAB23 RAB29 RAB2A RAB31 RAB32 RAB33A RAB40A RAB40AL RAB5B RAB6A RAB7A RABEP2 RABGGTB RABL6 RAC1 RACK1 RAD21 RAD52 RAD54L RAD9A RADIL RAI1 RAMP1 RAN RANBP10 RANBP6 RAP1B RAP1GAP2 RAPGEFL1 RASA4B RASGRP2 RBBP4 RBBP7 RBIS RBM15 RBM18 RBM19 RBM20 RBM25 RBM28 RBM33 RBM39 RBM6 RBP1 RBX1 RCHY1 RCN2 RECQL RECQL4 RECQL5 RELT RENBP RERE RGL3 RGS11 RGS2 RGS4 RGS5 RHBDF1 RHEB RHOC RHOQ RHOT2 RHPN1 RIDA RILPL1 RIMBP2 RIPK2 RLIG1 RMND5A RMP64 RNF11 RNF113A RNF123 RNF141 RNF2 RNF207 RNF208 RNF213 RNF5 RNF7 RO60 ROMO1 RP1L1 RP2 RPA2 RPA3 RPL10 RPL10A RPL11 RPL12 RPL13 RPL13A RPL14 RPL15 RPL18 RPL18A RPL19 RPL21 RPL23 RPL23A RPL24 RPL26 RPL26L1 RPL27 RPL27A RPL28 RPL29 RPL3 RPL30 RPL31 RPL32 RPL34 RPL35 RPL35A RPL36 RPL36AL RPL37 RPL37A RPL38 RPL39 RPL4 RPL41 RPL5 RPL6 RPL7 RPL7A RPL7L1 RPL8 RPL9 RPLP0 RPLP1 RPLP2 RPS10 RPS11 RPS12 RPS13 RPS14 RPS15 RPS15A RPS16 RPS18 RPS19 RPS19BP1 RPS2 RPS20 RPS21 RPS23 RPS24 RPS25 RPS26 RPS27 RPS27A RPS27L RPS28 RPS29 RPS3 RPS3A RPS4X RPS5 RPS6 RPS7 RPS8 RPS9 RPSA RPSA2 RPTOR RRAGA RRAGD RRBP1 RRM2B RSL24D1 RSRC2 RTCB RTN1 RTRAF RWDD1 RWDD2B RYR2 RYR3 S100A11 S100A16 S100A6 SAC3D1 SAFB2 SALL4 SAP18 SARAF SARDH SAT2 SAV1 SAXO4 SBDS SBNO2 SCART1 SCN1B SCN8A SCNN1D SCO2 SCOC SCP2 SCRIB SCX SDCBP SDHB SDHC SDK1 SEC11A SEC11C SEC13 SEC23A SEC23B SEC31B SEC61B SEC61G SELENOF SELENOK SELENOO SELENOT SELENOW SEM1 SEMA3B SEMA4A SEPHS1 SEPHS2 SERF2 SERPINF2 SESN3 SETBP1 SETD1A SETD1B SETD9 SF3A2 SF3B5 SF3B6 SFI1 SFPQ SFSWAP SFT2D1 SGIP1 SGK2 SGSH SGSM1 SGSM2 SH2B1 SH3BGRL SH3BGRL3 SH3BP2 SH3GLB1 SH3PXD2A SHANK1 SHANK2 SHANK3 SHC2 SHTN1 SIAH1 SIN3B SINHCAF SIPA1L3 SIVA1 SKIC2 SKOR1 SLC19A1 SLC24A1 SLC25A1 SLC25A11 SLC25A3 SLC25A4 SLC25A5 SLC29A2 SLC2A11 SLC36A1 SLC40A1 SLC4A11 SLC4A3 SLC9A5 SLIRP SLTM SLX4 SMARCA4 SMARCC2 SMG5 SMIM19 SMIM20 SMIM26 SMIM3 SMIM30 SMN2 SMS SMTN SMU1 SNAP29 SNAPC4 SNAPIN SNRNP70 SNRPB SNRPB2 SNRPC SNRPD2 SNRPE SNRPF SNRPG SNX16 SNX2 SNX29 SNX3 SNX7 SOD1 SORCS2 SORCS3 SP140L SPART SPDYE18 SPEG SPG7 SPIRE2 SPPL2B SPRY2 SPTBN4 SPTSSA SRCIN1 SREK1 SRI SRM SRP14 SRR SRRM1 SRRM2 SRRM3 SRRM4 SRRM5 SRRT SRSF11 SRSF2 SRSF8 SS18L1 SSR2 SSR3 SSR4 ST13 STAC3 STARD3NL STARD7 STARD9 STK36 STKLD1 STMN1 STMN2 STOML2 STRAP STX1A STX1B SUB1 SUCLA2 SUCLG1 SUGP2 SUMO1 SUMO2 SUMO3 SUPT5H SURF1 SURF6 SYCP2L SYMPK SYNGAP1 SYT5 SZT2 TACC2 TAF1 TAF15 TAF1C TAF7L TAF9 TAF9B TANGO6 TANK TAOK2 TATDN1 TBC1D24 TBC1D3L TBCA TBKBP1 TCEA3 TCF25 TCHP TCOF1 TCP1 TCP11L2 TECPR1 TECTA TEKT2 TEP1 TEPSIN TERT TET3 TFB2M TGM1 THAP1 THAP11 THBS3 THOC7 THOP1 TICRR TIMM17A TIMM17B TIMM8B TIMMDC1 TINF2 TIPRL TJAP1 TLE5 TM2D1 TMED2 TMEM106C TMEM126A TMEM128 TMEM145 TMEM14C TMEM167A TMEM175 TMEM178B TMEM230 TMEM258 TMEM54 TMEM59 TMEM63A TMEM68 TMEM70 TMEM94 TMSB10 TMSB15A TMSB4X TNFRSF25 TNK2 TNNT3 TNRC18 TNRC6A TNS2 TNXB TOGARAM2 TOMM20 TOMM22 TOMM7 TOMM70 TONSL TOP3B TPCN1 TPCN2 TPGS2 TPI1 TPM2 TPMT TPT1 TRABD TRAPPC1 TRAPPC4 TRIAP1 TRIM17 TRIM41 TRIM44 TRIM46 TRIM52 TRIM54 TRIM66 TRIM73 TRIOBP TRIP6 TRIQK TRMT1 TRMT10C TRMT112 TRMT1L TRMT5 TRPM4 TRPV1 TSC1 TSC2 TSG101 TSLP TSN TSNARE1 TSNAXIP1 TSPAN3 TSPAN6 TSPOAP1 TSPYL2 TSPYL5 TTBK1 TTC21A TTC31 TTC7A TTLL3 TTLL5 TTLL9 TTN TUBA1A TUBA1B TUBB TUBB2A TUBB2B TUBB4B TUBG2 TUBGCP6 TWF1 TXN TXNDC17 TXNDC9 TXNL1 TXNL4A TXNRD1 TYK2 TYMP TYW1 TYW1B UBA2 UBA52 UBB UBC UBE2D1 UBE2D2 UBE2D3 UBE2E1 UBE2E3 UBE2G1 UBE2L3 UBE2N UBE2Q1 UBE2T UBE2V2 UBL3 UBL5 UBL7 UBN2 UBQLN1 UBR4 UBR7 UBXN2B UFC1 UFSP2 UGDH UGP2 ULK1 UNC13A UNC13D UNC80 UNK UNKL UPB1 UPF3A UPF3B UQCR10 UQCRB UQCRC2 UQCRFS1 UQCRH UQCRHL UQCRQ UROC1 UROS USP1 USP20 USP27X USP35 USP36 UTP11 UVSSA UXT VAMP3 VAPA VAT1 VBP1 VCF2 VDAC2 VDAC3 VEGFA VIM VMA21 VPS25 VPS26A VPS35 VPS9D1 VTA1 VTI1A VTI1B VWA3A VWA5B2 WASHC1 WDR4 WDR62 WDR82 WDR90 WDR97 WNK2 WNK4 WSB2 WWOX XRCC6 XRRA1 XTBD1 YEATS4 YIF1A YIPF5 YJEFN3 YJU2B YKT6 YLPM1 YPEL5 YWHAB YWHAE YWHAH YWHAQ YWHAZ ZBED8 ZBTB17 ZBTB2 ZBTB33 ZBTB40 ZBTB48 ZBTB6 ZBTB7A ZC3H18 ZC3H4 ZCCHC12 ZCRB1 ZFAND5 ZFAND6 ZFC3H1 ZFHX2 ZFYVE26 ZMAT1 ZMIZ2 ZNF142 ZNF180 ZNF212 ZNF22 ZNF235 ZNF236 ZNF260 ZNF276 ZNF277 ZNF282 ZNF316 ZNF322 ZNF326 ZNF420 ZNF469 ZNF497 ZNF500 ZNF536 ZNF568 ZNF598 ZNF609 ZNF616 ZNF658 ZNF66 ZNF670 ZNF692 ZNF70 ZNF721 ZNF732 ZNF770 ZNF772 ZNF783 ZNF814 ZNF862 ZNF90 ZRANB2 ZRSR2 ZSWIM4 ZSWIM8 ZSWIM9 ZWILCH ZZEF1

Column: Data_Sheet_1.XLSX-CTL_vs_Aβ_12CIII1-Gene
Genes (2344): A4GALT AATF ABCA12 ABCA5 ABCB1 ABCC1 ABCC10 ABCC4 ABCC9 ABCF1 ABCG1 ABHD10 ABHD13 ABHD4 ABHD8 ABLIM1 ABTB1 ABTB3 ACACA ACADSB ACAT1 ACAT2 ACBD5 ACHE ACIN1 ACO1 ACOT11 ACP1 ACP3 ACSL5 ACSS1 ACTA2 ACTB ACTL6B ACTN1 ACTN4 ACTR10 ACTR3C ADAM17 ADAM19 ADAM22 ADAM9 ADAMTS12 ADAMTS14 ADAMTS17 ADAMTS19 ADAMTS2 ADAMTS4 ADAMTS5 ADAMTS9 ADAMTSL1 ADAP2 ADAR ADCY8 ADD3 ADGRB3 ADGRF4 ADGRL3 ADM ADM2 ADRA2C AEBP1 AFAP1 AFAP1L1 AFDN AFF1 AFG2B AGBL5 AGPAT3 AGPAT4 AGRN AGTRAP AHDC1 AHNAK AHNAK2 AIP AIRE AK7 AKAP12 AKAP8 AKNA AKR1B1 AKR7A2 ALDH1L1 ALDH2 ALDH6A1 ALG8 ALKAL2 ALKBH7 ALLC ALPK1 ALPK2 ALS2CL AMMECR1 AMOT AMOTL1 AMPD2 AMPD3 AMY2B ANGEL1 ANGEL2 ANGPTL7 ANKDD1A ANKMY2 ANKRA2 ANKRD18B ANKRD33B ANKRD34A ANKRD52 ANKRD6 ANKS1B ANLN ANO3 ANO4 ANO6 ANO9 ANP32E ANTXR1 ANXA11 ANXA2 AOPEP AP1S2 AP2B1 AP3M2 APBA3 APBB1 APBB2 APCDD1 APH1A APOL1 APOL3 APOL4 APOL6 APOM ARF5 ARHGAP10 ARHGAP20 ARHGAP24 ARHGAP26 ARHGAP28 ARHGAP36 ARHGAP9 ARHGEF10L ARHGEF16 ARHGEF2 ARHGEF40 ARID5B ARL14EP ARL4C ARL4D ARL6IP1 ARMC9 ARNT2 ARPP19 ARPP21 ARRB1 ART3 ART4 ART5 ASAH1 ASCC3 ASF1A ASIC1 ASIC4 ASXL2 ASXL3 ATAD3A ATAD3B ATF3 ATG13 ATG16L2 ATG2A ATL1 ATOH8 ATP11C ATP13A3 ATP1A3 ATP1A4 ATP1B2 ATP2B1 ATP2B2 ATP5F1A ATP5F1E ATP5MC3 ATP5MJ ATP5PB ATP6V1F ATP7A ATP8A2 ATP8B4 ATRNL1 ATXN2L ATXN7 ATXN7L1 AVIL AXIN2 AZIN1 AZIN2 B2M B3GNT5 B4GALNT1 B4GALNT3 B4GALT1 B4GALT5 B4GALT6 BAIAP2L1 BATF2 BATF3 BAZ1A BBX BCAR3 BCL2A1 BCL3 BCL7A BCL9L BCO1 BCO2 BDKRB1 BDKRB2 BEST1 BET1 BEX1 BEX2 BHLHE41 BICDL1 BID BIRC3 BLMH BLOC1S2 BMAL2 BMF BMP1 BMPER BMPR1B BOP1 BPGM BRD4 BRI3 BTBD1 BTBD19 BTBD2 BTF3 BTG2 BTN2A1 BTN2A2 BTN3A2 BTN3A3 C11orf68 C11orf96 C12orf57 C1R C1RL C1S C2CD2 C3 C5orf15 C6 C6orf118 C7 C8orf33 CA11 CA12 CA8 CABIN1 CACNA1D CACNA1S CACNA2D2 CACNA2D3 CACNG4 CACNG8 CADM1 CADM2 CALD1 CALR CAMK1D CAMK2B CAMLG CAPN15 CAPZA2 CASP1 CASP4 CASP8 CASQ1 CAT CAVIN1 CBLN3 CBR3 CBS CC2D2A CCAR1 CCDC102A CCDC121 CCDC134 CCDC141 CCDC159 CCDC57 CCDC80 CCDC9 CCDC93 CCDC9B CCL19 CCL2 CCL21 CCL5 CCL7 CCN1 CCNA1 CCNB1IP1 CCND1 CCNDBP1 CCNI CCNL1 CCNQ CD274 CD38 CD44 CD47 CD58 CD74 CD82 CD83 CD8A CD9 CDC37 CDC42EP3 CDC7 CDH4 CDH7 CDIPT CDK11B CDKL5 CDKN1C CDR2 CEACAM1 CEBPB CEBPD CEMIP CENPE CENPQ CEP128 CEP131 CEP152 CEP44 CEP85L CERK CFAP20 CFAP221 CFAP251 CFAP46 CFAP68 CFB CFI CFL2 CFLAR CGNL1 CHAF1A CHCHD10 CHCHD2 CHD2 CHD3 CHD7 CHDH CHEK2 CHI3L1 CHI3L2 CHM CHMP5 CHN2 CHRM2 CHRM4 CHST15 CHST3 CHST8 CIB2 CILP CIRBP CIT CITED2 CKAP4 CLASP2 CLASRP CLCN5 CLCN6 CLDN11 CLIC4 CLIP2 CLK1 CLN6 CLSPN CLSTN2 CLSTN3 CLTB CLU CLUL1 CMBL CMKLR2 CMPK2 CMTM7 CNBP CNN2 CNOT12 CNTN1 CNTN3 CNTN4 CNTN6 CNTNAP1 COA5 COBLL1 COG6 COL16A1 COL17A1 COL22A1 COL23A1 COL26A1 COL27A1 COL4A1 COL4A2 COL6A3 COL6A6 COL7A1 COLEC11 COLEC12 COMMD6 COMT COPZ2 CORIN CORO1C COTL1 COX7A2 COX7A2L COX7B COXFA4 CP CPE CPNE3 CPT1C CRB1 CRB2 CRBN CREM CRISPLD1 CRISPLD2 CRMP1 CRTAP CRTC1 CRYBG1 CRYBG3 CRYL1 CRYM CRYZ CSF1 CSNK1G2 CSRNP1 CSRNP3 CTDNEP1 CTF1 CTHRC1 CTPS1 CTSB CTSC CTSF CTSO CTSS CUBN CUTA CX3CL1 CXCL10 CXCL11 CXCL12 CXCL2 CXCL8 CXXC4 CXXC5 CYB5A CYB5D2 CYBA CYBRD1 CYFIP2 CYGB CYLD CYP17A1 CYP26A1 CYP26B1 CYP27B1 CYP7B1 CYTH2 CYTH3 CYTL1 DACH1 DACT3 DAG1 DAPK2 DAPL1 DAPP1 DAXX DBH DBI DBP DCAF16 DCC DCLK1 DCLK3 DCN DCPS DDIT4 DDR1 DDX10 DDX11 DDX21 DDX46 DDX6 DDX60 DENND2A DENND2B DENND3 DENND5A DEPP1 DERL1 DGKH DHCR24 DHCR7 DHX34 DHX37 DHX38 DIAPH2 DIAPH3 DIP2B DIXDC1 DKK1 DKK2 DKK3 DNAH1 DNAH5 DNAH7 DNAJC5G DNMT1 DOCK1 DOCK10 DOCK2 DOCK4 DOT1L DPH5 DPM3 DPP3 DPP4 DPP6 DPYSL3 DRAM1 DRAM2 DRC3 DRC4 DST DUOX2 DUOXA1 DUSP10 DUSP22 DUSP5 DUSP7 DYNC1I1 DYNC2I1 DYNLT1 E2F7 EBI3 EBLN2 EBPL ECE1 ECEL1 ECI1 ECM1 EDN1 EDN3 EDNRA EDNRB EEF1A1 EEF1A2 EEF1B2 EEF2 EEF2K EEIG1 EEPD1 EFNA1 EFNB1 EFNB2 EFNB3 EGFR EGLN1 EGR1 EGR2 EHBP1L1 EHD1 EIF3C EIF3E EIF3F EIF3H EIF3L EIF3M EIF4A2 EIF4B EIF4G3 EIF5B ELF3 ELL2 ELMOD1 ELN ELOB ELOVL5 ELOVL7 EME2 EMILIN1 EMILIN3 EMP2 ENAH ENG ENO1 ENOSF1 ENOX2 ENTPD5 EPB41L2 EPB41L4A EPB41L5 EPCAM EPHA2 EPHB2 EPHB3 EPHX1 EPHX2 EPOR EPPK1 EPS8 EPS8L2 ERAP1 ERAP2 ERBB3 ERC2 ERI1 ERICH1 ESD ESPL1 ESPN ESRRG EXO5 EXOC3L4 EXPH5 EXT1 EYA1 EYA4 F10 F3 FADS1 FADS2 FADS3 FAH FAM107B FAM110B FAM111A FAM124A FAM131A FAM149A FAM171A1 FAM171A2 FAM174B FAM186B FAM222A FAM241B FAS FASN FAT1 FAU FAXC FAXDC2 FBLL1 FBLN1 FBLN7 FBRSL1 FBXL16 FBXL19 FBXO21 FBXO32 FBXO7 FBXW10B FCAMR FDCSP FEM1C FEV FGD4 FGD6 FGFR2 FHDC1 FHL2 FHOD3 FILIP1 FILIP1L FKBP11 FKBP8 FLNA FLNB FLOT1 FLVCR2 FMN1 FMNL3 FN1 FNDC3B FNDC4 FNIP2 FOCAD FOS FOSB FOSL2 FOXN3 FPGT FRAS1 FREM1 FRMD4A FSTL1 FSTL3 FSTL4 FTH1 FXYD6 FYCO1 FZD1 FZD7 G0S2 G3BP1 G6PD GABARAP GABARAPL1 GABARAPL2 GABRB3 GABRG3 GABRR2 GAD1 GADD45A GADD45G GALNT14 GAMT GAP43 GAS1 GAS2 GAS7 GASK1B GATA2 GBE1 GBF1 GBP1 GBP2 GBP3 GBP4 GBP5 GBP7 GCH1 GCM1 GCN1 GDAP1L1 GEM GFOD1 GFPT2 GGA1 GGT5 GINS2 GINS4 GK GLB1 GLCCI1 GLIPR1 GLIPR2 GLIS2 GLIS3 GLRX GLT8D2 GLUD1 GMPR2 GNAI1 GNAI2 GNAI3 GNAS GNAZ GNB5 GNG2 GNG7 GNG8 GNL3L GNPTAB GOLGA6L9 GOLGA7 GOLIM4 GP1BA GPATCH4 GPBAR1 GPC4 GPC5 GPER1 GPHA2 GPNMB GPR146 GPR22 GPR37 GPR37L1 GPR75 GPRASP2 GPRC5A GPRC5B GPRIN3 GPX3 GRHL1 GRIA2 GRIA3 GRID1 GRINA GSN GSS GSTM2 GSTM3 GSTM4 GUK1 GXYLT2 GYS1 H1-5 H2AC11 H2AC12 H2AC14 H2AC16 H2AC25 H2BC10 H2BC11 H2BC18 H2BC21 H2BC3 H2BC8 H2BC9 H3C3 H4C16 H4C2 H4C3 H6PD HADH HAPLN3 HARS1 HAS2 HAS3 HAUS2 HAUS4 HBP1 HCFC1 HCN2 HDAC5 HDGF HECA HEG1 HELLS HELZ2 HEPACAM HEXB HEXD HEXIM2 HFE HGF HINT1 HIPK2 HIVEP1 HIVEP3 HJURP HK2 HLA-A HLA-B HLA-C HLA-E HLA-F HLA-G HLF HMCN2 HMGCR HMGCS1 HMGN2 HNMT HNRNPA2B1 HNRNPA3 HNRNPDL HNRNPH1 HNRNPH3 HNRNPM HNRNPU HOMER2 HOOK2 HORMAD1 HOXD8 HOXD9 HPS3 HPSE2 HPX HS2ST1 HS3ST3A1 HS6ST1 HS6ST2 HSD11B1 HSD17B11 HSD3B7 HSPB8 HSPG2 HTR2B HTRA1 HTRA3 HUNK HUWE1 HYKK HYOU1 IAH1 ICAM1 ICAM4 ICAM5 ID3 IDE IDO1 IER3 IER5 IFFO2 IFI35 IFI44L IFIH1 IFITM3 IFT140 IFT20 IFT22 IFTAP IGBP1 IGF2R IGFBP3 IGFBP5 IGFBP6 IGLON5 IGSF10 IGSF9 IKBKE IKZF1 IKZF5 IL15RA IL17RB IL17RD IL18BP IL1B IL1RAP IL20RA IL27RA IL32 IL34 IL4I1 IL4R ILF3 INCENP INF2 ING4 INHBA INO80 INPP5A INTS7 IP6K3 IPPK IQCK IQGAP1 IQGAP3 IRAK2 IRF1 IRS1 ISG20 ISLR2 ISOC1 ITGA1 ITGA10 ITGA11 ITGA2 ITGA4 ITGA5 ITGA6 ITGA9 ITGAV ITGB3 ITGB8 ITIH5 ITK ITM2A ITM2C ITPKB ITPR2 ITPR3 ITPRIP ITSN2 JAG1 JAK2 JAM2 JAZF1 JCAD JPH3 JUN JUNB KALRN KATNIP KBTBD6 KBTBD7 KCNA2 KCNH1 KCNIP4 KCNJ11 KCNJ2 KCNJ3 KCNK3 KCNK5 KCNMA1 KCNN3 KCNQ1 KCNQ2 KCNQ3 KCTD12 KDM1B KDM3A KDM4C KGD4 KIAA0513 KIAA0930 KIAA1217 KIAA1755 KIAA2012 KIF18B KIF1C KIF26A KIF27 KIF3A KIRREL1 KIRREL2 KIZ KLF5 KLHDC2 KLHDC3 KLHDC4 KLHDC9 KLHL23 KLHL24 KLHL7 KLHL9 KMT2B KMT2D KNL1 KNOP1 KRABD3 KRI1 KRT7 KSR1 L3MBTL4 LACC1 LACTB LAMA1 LAMA4 LAMB1 LAMB3 LAMC1 LAMTOR3 LANCL1 LAP3 LAPTM4A LARS1 LAYN LBH LCN2 LDAF1 LDHD LDLR LEPR LGALS1 LGALS3 LGALS9 LGI1 LGR4 LGR5 LHFPL6 LIF LIMK2 LIMS2 LINGO2 LIX1 LIX1L LMBRD1 LMNA LMO1 LMO3 LMOD1 LNX2 LOC102723996 LOC128125816 LOX LOXL2 LPP LRGUK LRP1B LRP4 LRP8 LRRC17 LRRC27 LRRC32 LRRC37A LRRC4C LRRC59 LRRC8C LRRIQ1 LRRN1 LRRTM1 LSG1 LSM5 LSM7 LSP1 LSS LTAP1 LTBP1 LTBP2 LTF LTK LUC7L LUM LY6E LZTS1 M6PR MAB21L1 MAB21L2 MACF1 MAFB MAGEC1 MAGED2 MAMDC4 MAML2 MAMLD1 MAN2A1 MAN2C1 MAP1LC3B MAP2 MAP2K3 MAP3K11 MAP3K8 MAP4K4 MAP6 MAP7D3 MAPK8IP1 MAPK8IP2 MAPK8IP3 MARCHF11 MARCHF3 MARCKS MARK3 MATCAP1 MATN2 MATN3 MBOAT1 MCCC2 MCHR1 MCL1 MCM3AP MDGA1 MDK MDN1 MED29 MEGF11 MEGF6 MEIS1 METTL25B METTL9 MEX3A MEX3B MFAP2 MFAP4 MFSD2A MGP MGST1 MGST3 MICAL1 MICAL3 MICALL2 MID1 MIF MIF4GD MINAR2 MINDY2 MINK1 MIOX MKI67 MKNK1 MLKL MLLT3 MMP11 MMP19 MMP2 MMP24 MMP28 MOAP1 MOB3B MOB3C MORN1 MOV10 MPDU1 MPHOSPH6 MPP4 MPPED2 MRAS MRGPRX3 MRPL33 MRPL45 MRPS18B MT-ATP6 MT-ATP8 MT-CO1 MT-CO2 MT-CO3 MT-CYB MT-ND1 MT-ND2 MT-ND3 MT-ND4 MT-ND4L MT-ND5 MT-ND6 MT1E MT1F MT1X MT2A MTFMT MTHFD1L MTOR MTSS2 MTURN MTUS2 MVD MVK MVP MXRA8 MYB MYBBP1A MYBPC2 MYC MYCBP2 MYCBPAP MYEF2 MYH11 MYH3 MYH9 MYL12B MYL3 MYLK MYLK3 MYO15B MYO18B MYO1B MYO1C MYO5C MYO7A MYORG MZT2B N4BP2L1 NAALAD2 NACA NACC2 NADK2 NALCN NAMPT NANOS1 NANS NAP1L3 NAPEPLD NAV2 NBN NBPF10 NBPF20 NBPF26 NCAM2 NCF2 NDRG1 NDRG2 NDRG3 NDUFB5 NECTIN2 NEDD1 NEDD4 NEDD8 NEDD9 NEFH NEFM NEIL2 NEK6 NEK8 NENF NES NEURL4 NFAM1 NFATC2 NFATC2IP NFE2L3 NFIA NFIC NFKB1 NFKB2 NFKBIA NFKBIB NFKBIE NFKBIZ NGFR NGRN NHSL2 NIBAN1 NID1 NID2 NIN NIPSNAP3B NLGN2 NLGN3 NLRC5 NMT2 NNAT NOA1 NOC2L NOC3L NOCT NOD2 NOL4 NOL6 NOM1 NOMO2 NOP14 NOP53 NOP56 NOP58 NOS2 NOTCH1 NOTCH2 NPC2 NPHP4 NPHS1 NPIPB12 NPIPB3 NPIPB5 NPL NPPA NPR1 NPTX1 NR1D2 NR3C1 NR5A2 NRCAM NREP NRIP2 NRP2 NRSN1 NRXN2 NRXN3 NSA2 NSG1 NSG2 NSUN7 NT5DC1 NTM NTNG2 NTS NUAK1 NUAK2 NUB1 NUCLEOLIN NUDT6 NUP205 OAF OAS1 OAS3 OCA2 OCIAD2 ODAD4 ODAM ODF2 OGDH OLFM1 OLFM3 OPA3 OPTN ORAI1 ORC4 OSBPL5 OSMR OSTC OTULIN OTULINL OXA1L P2RY12 P3H2 P4HA1 P4HA2 PACSIN3 PAFAH1B3 PAG1 PAH PALM2AKAP2 PANX1 PAPLN PAPPA PAPSS2 PARP10 PARP8 PATL1 PC PCBD1 PCBP2 PCDH1 PCDH10 PCDH18 PCDH7 PCDH9 PCDHA11 PCDHA13 PCDHA5 PCDHA6 PCDHA9 PCDHB12 PCDHGA11 PCDHGA12 PCK2 PCMTD2 PCNT PCOLCE PCOLCE2 PCSK1N PCSK6 PCSK7 PDCD11 PDCD5 PDE4B PDE5A PDE7B PDGFC PDGFD PDGFRA PDGFRL PDIA4 PDK2 PDK4 PDLIM1 PDLIM4 PDP1 PDZD2 PEBP1 PEG10 PELI1 PELO PEPD PER3 PEX19 PEX6 PFAS PFKFB3 PFKL PFN1 PFN4 PGAM2 PGGHG PHB2 PHGDH PHLDA1 PHLDB1 PHLDB2 PHLDB3 PHOX2A PHYH PI3 PIANP PIEZO1 PIGK PIK3AP1 PIK3C2B PIK3CD PIM2 PINK1 PIP4K2A PIP4P2 PITHD1 PITPNC1 PITPNM2 PKIA PKM PKNOX2 PKP2 PLA2G4C PLAAT3 PLAUR PLCB1 PLCB4 PLCE1 PLCH1 PLD1 PLD5 PLEC PLEKHA4 PLEKHA6 PLEKHD1 PLEKHH1 PLK2 PLK3 PLLP PLN PLOD3 PLPP3 PLPP4 PLPPR4 PLPPR5 PLS3 PLSCR1 PLXDC2 PLXNB2 PLXNB3 PMFBP1 PML PNKD PNKP PNPLA3 PNPLA6 PNPLA7 PNPT1 PODXL PODXL2 POFUT1 POLB POLD1 POLR1A POLR1D POLR2A POLR2C POLR3B POLR3E POMGNT2 POMT2 PON2 POP1 POPDC2 POPDC3 POT1 POU2AF2 PPA1 PPARD PPARG PPFIA2 PPIL3 PPIP5K1 PPM1A PPP1R12B PPP1R12C PPP1R15A PPP1R15B PPP1R16B PPP1R18 PPP1R3B PPP1R3C PPP2R5B PPP3CC PPP4R4 PPP6C PPRC1 PRAF2 PRCP PRDM15 PRELID3B PREX1 PRKACB PRKAR1B PRKCD PRKCE PRKDC PRKG1 PRLR PROKR2 PROM1 PROS1 PROSER3 PRPF3 PRPF38B PRRC2C PRRT4 PRSS3 PRTG PRXL2C PSAT1 PSD3 PSMB10 PSMB8 PSMB9 PSME2 PSTPIP2 PTBP3 PTGER2 PTGES PTGIS PTGR1 PTGS2 PTH1R PTK2B PTMA PTMS PTN PTP4A3 PTPN18 PTPN2 PTPRA PTPRD PTPRE PTPRF PTPRG PTPRM PTPRO PTRH2 PTX3 PUM3 PUS1 PUS7 PXDN PXYLP1 PYGL PYGM QARS1 QDPR QPRT QSOX1 QSOX2 QTGAL RAB18 RAB26 RAB2A RAB33A RAB38 RAB3A RAB3IL1 RAB3IP RAB40AL RABEP2 RACGAP1 RACK1 RAD54L RAG1 RAI14 RAMP1 RANGAP1 RAP1GAP RAPGEF3 RAPGEFL1 RARA RARRES1 RARRES2 RASA3 RASGRP2 RASL10B RASSF4 RASSF5 RBIS RBM19 RBM25 RBM28 RBM47 RBM6 RBP1 RBP5 RCAN2 RCC1 RCC2 RCHY1 RCL1 RCN1 RDH11 RDX REEP2 REG3G REL RELB RELN RERG RET REV3L RFX5 RGMA RGS10 RGS13 RGS16 RGS2 RGS3 RGS4 RGS5 RGS9 RHBDD2 RHBDF2 RHCE RHOBTB1 RHOJ RHOU RHPN1 RIMS1 RIMS3 RIOX2 RIPK2 RIPOR1 RIPOR3 RLIG1 RMDN2 RMND5A RNASET2 RND1 RNF103 RNF11 RNF14 RNF144B RNF157 RNF170 RNF2 RNF208 RNF213 ROBO1 ROBO2 ROCK2 ROM1 RORB RPGR RPGRIP1 RPL10 RPL10A RPL12 RPL13A RPL14 RPL15 RPL18 RPL18A RPL19 RPL23 RPL23A RPL28 RPL29 RPL3 RPL30 RPL32 RPL35 RPL35A RPL37 RPL38 RPL4 RPL41 RPL5 RPL6 RPL7 RPL7A RPL8 RPL9 RPLP0 RPLP1 RPLP2 RPN2 RPS10 RPS11 RPS14 RPS15 RPS15A RPS16 RPS19 RPS2 RPS20 RPS23 RPS26 RPS27 RPS28 RPS29 RPS3 RPS4X RPS5 RPS6 RPS6KA2 RPS6KA3 RPS7 RPSA RPSA2 RPTOR RRAGD RRBP1 RRM2 RRP12 RSL24D1 RSRC2 RSU1 RTKN RTN1 RTN4RL1 RTN4RL2 RUNDC3B RUNX1 RWDD1 RYR3 S100A11 S1PR1 S1PR2 S1PR3 SACM1L SAFB2 SAMD10 SAMD14 SAMD9L SAMHD1 SARAF SAT2 SBNO2 SCAND3 SCARB1 SCG2 SCG3 SCHIP1 SCMH1 SCN11A SCN2A SCN2B SCN7A SCN9A SCOC SCPEP1 SDC4 SEC16A SEL1L3 SELE SELENOW SELPLG SEMA3A SEMA3D SEMA4B SEMA5A SEMA6D SEPHS1 SEPTIN10 SEPTIN6 SEPTIN9 SERINC1 SERPINA3 SERPINA5 SERPINB6 SERPINB8 SERPINE1 SERPINE2 SERPINF1 SERPING1 SERPINI1 SERTAD4 SESN3 SETBP1 SEZ6L SFI1 SFPQ SFRP1 SFRP4 SFT2D2 SGCE SGIP1 SGPP2 SH2B3 SH3BGRL SH3BP1 SH3BP2 SH3BP4 SH3TC2 SHC3 SHD SHMT1 SHTN1 SIDT2 SIPA1L3 SIRPA SIRPB1 SIX2 SKIC2 SKP2 SLBP SLC11A2 SLC12A2 SLC12A6 SLC12A7 SLC13A3 SLC15A3 SLC1A2 SLC1A4 SLC1A5 SLC20A1 SLC22A17 SLC22A4 SLC25A12 SLC25A22 SLC25A27 SLC25A3 SLC25A36 SLC25A37 SLC26A5 SLC27A3 SLC29A2 SLC2A11 SLC2A12 SLC2A6 SLC30A1 SLC30A2 SLC30A3 SLC30A7 SLC35B3 SLC35D3 SLC35F1 SLC35F2 SLC37A1 SLC38A2 SLC39A10 SLC39A14 SLC39A8 SLC40A1 SLC41A3 SLC43A2 SLC44A5 SLC4A7 SLC5A6 SLC6A17 SLC6A6 SLC7A11 SLC7A5 SLC7A6 SLC8A3 SLC9A1 SLC9A8 SLCO1A2 SLCO2B1 SLCO3A1 SLCO4C1 SLIT1 SLITRK6 SLTM SLX4 SMAD3 SMARCA4 SMC1A SMCO2 SMG5 SMG7 SMIM19 SMIM3 SMOC1 SMOC2 SMPD2 SMTN SMTNL1 SMURF1 SNAPC2 SNAPC4 SNTA1 SNTB1 SNX10 SNX7 SOAT1 SOBP SOCS5 SOD2 SORCS1 SORCS3 SORD SOX2 SOX5 SOX6 SOX9 SP100 SPAG1 SPAG5 SPATA13 SPATA18 SPATS2L SPECC1 SPG7 SPHK1 SPIB SPIDR SPMIP4 SPOCK3 SPPL2A SPR SPRED1 SPRY2 SQOR SQSTM1 SRCAP SRCIN1 SRD5A1 SREBF2 SREK1 SRGAP1 SRGAP3 SRPX SRRM2 SRRM4 SRRT SRSF2 SSC4D SSH1 SSTR2 ST3GAL1 ST3GAL4 ST3GAL6 ST6GAL1 ST6GALNAC5 ST8SIA2 ST8SIA6 STAP2 STAT3 STK10 STK33 STK36 STMN2 STMN3 STRA6 STRN STUM STX4 STXBP1 SULF2 SULT1C4 SUPT5H SUSD1 SUSD6 SV2B SVEP1 SVIL SVOPL SYNGAP1 SYNGR2 SYNJ2 SYNM SYNPO SYNPO2 SYT2 SYT4 SYT7 SYTL2 SYTL3 SYTL4 SYTL5 TACC3 TAF13 TAF15 TAF9 TAGLN TAGLN3 TANC1 TANGO6 TAP1 TAP2 TAPBP TAPBPL TASOR2 TASP1 TATDN1 TAX1BP1 TBC1D15 TBC1D4 TBPL1 TBX19 TBX4 TCF7L1 TCF7L2 TCOF1 TCP11L2 TDO2 TDRD3 TEAD4 TEP1 TERT TES TESMIN TET3 TF TFAP4 TFE3 TFPI2 TFRC TGFB2 TGFB3 TGFBR3 TGM2 TGOLN2 THADA THAP11 THBS2 THRA THSD4 TIAM2 TICAM1 TIFA TIMELESS TIMM9 TIMP2 TKT TLCD1 TLE1 TLE2 TLE4 TLE5 TLE6 TLR2 TLR3 TLR7 TLX2 TM4SF1 TM7SF2 TMC5 TMC6 TMCO4 TMEM106C TMEM108 TMEM117 TMEM119 TMEM123 TMEM128 TMEM130 TMEM131L TMEM132A TMEM132E TMEM165 TMEM184B TMEM230 TMEM240 TMEM59 TMEM59L TMEM63A TMEM67 TMEM87B TMOD1 TMSB15A TMTC2 TMX4 TNC TNFAIP2 TNFAIP3 TNFAIP6 TNFAIP8 TNFRSF10B TNFRSF1A TNFRSF1B TNFRSF21 TNFRSF4 TNFRSF9 TNIK TNIP1 TNIP3 TNN TNNT2 TNR TNXB TOMM20 TOMM7 TOP1 TP53 TPM1 TPM2 TPM4 TPT1 TRABD2B TRAF1 TRAF2 TRAF3 TRAF4 TRAFD1 TRAPPC10 TRAPPC2 TRIB2 TRIM16 TRIM23 TRIM24 TRIM29 TRIM41 TRIM44 TRIM47 TRIM5 TRIM54 TRIM56 TRIM63 TRIM67 TRIM69 TRIM8 TRIOBP TROAP TSHZ3 TSPAN13 TSPAN15 TSPAN18 TSPAN2 TSPAN7 TTC27 TTC7A TTC8 TTF2 TTLL4 TTLL5 TTLL7 TTN TUBB6 TUT7 TXNDC16 TXNIP TYK2 TYRO3 TYW1B UACA UBA52 UBE2J1 UBL4A UBL7 UBQLN4 UGCG UGGT1 UGT3A2 UNC13B UNC5A UNC5B UPB1 UPF3A UPF3B UQCRB UQCRH URB1 UROD USH2A USP18 USP27X USP34 USP54 UXS1 UXT VARS1 VASH2 VAT1 VAT1L VAV2 VCAM1 VCAN VCL VDAC2 VEGFA VEGFB VGLL4 VIP VLDLR VMP1 VPS16 VPS28 VPS37D VSTM2L VTI1A VWA5B2 VWDE WARS1 WASHC3 WBP11 WDR4 WDR62 WDR7 WDR90 WEE1 WIPI1 WIPI2 WNT5A WTAP WWC1 WWTR1 XAF1 XPO6 XPR1 YPEL2 YPEL3 YPEL4 YWHAZ ZBED5 ZBED8 ZBTB17 ZBTB40 ZBTB46 ZBTB7C ZC3H12A ZC3H6 ZC3H7B ZDHHC23 ZEB2 ZFC3H1 ZFHX4 ZFP2 ZFP30 ZFP36 ZHX2 ZMIZ2 ZNF117 ZNF12 ZNF180 ZNF181 ZNF185 ZNF217 ZNF222 ZNF25 ZNF267 ZNF277 ZNF30 ZNF300 ZNF322 ZNF326 ZNF345 ZNF358 ZNF382 ZNF385D ZNF404 ZNF407 ZNF415 ZNF416 ZNF420 ZNF441 ZNF449 ZNF462 ZNF471 ZNF512B ZNF559 ZNF568 ZNF57 ZNF578 ZNF583 ZNF598 ZNF599 ZNF606 ZNF607 ZNF610 ZNF618 ZNF627 ZNF658 ZNF66 ZNF669 ZNF682 ZNF692 ZNF699 ZNF704 ZNF77 ZNF772 ZNF780A ZNF814 ZNF835 ZNF845 ZNF860 ZNF883 ZNFX1 ZNHIT3 ZRSR2 ZSWIM4
